Paper: PMC9405978
Source: Rummagene, which extracts columns of genes from supplementary tables. Genes are given as human symbols even where the study used another organism, and not in the table's order.

Column: biomedicines-10-01918.nxml--Enzyme
Caption: the recent findings of RNA modification in gastrointestinal cancer (Table 1, Table 2 and **Table 3**)  RNA modification and gastric cancerMETTL3ALKBH5FTOIGF2BP2YTHDF1
Genes (5): ALKBH5 FTO IGF2BP2 METTL3 YTHDF1
